Source: Rummagene, which extracts columns of genes from supplementary tables. Genes are given as human symbols even where the study used another organism, and not in the table's order.

Genes (16): CCL5, CD2, COXFA4L2, EMB, HSP90AB1, HSPA1A, IKZF1, IL7R, MRPL41, MSX1, MYORG, NR4A2, OLFM1, SLAMF6, TBX3, TFRC
Column: Table_4.XLSX-ST4-Top_10_upregulated_genes
Caption: with the disease condition. The top 10 up- and downregulated genes are displayed in **Supplementary Table S4**  Click here for additional data file

Genes (12): AQP4, C3, EZR, GAS6, GRIA1, GULP1, MEGF10, NDRG2, SLC1A2, SLC1A3, SNRPD3, VIM
Column: Table_2.XLSX-Primers-Gene
Caption: earlier (Gruber et al., 2022). For primary antibodies, secondary antibodies and reagents overview see **Supplementary Table S2**  Click here for additional data file

Genes (8): AQP4, GFAP, GLUL, MEGF10, NDRG2, SLC1A2, SLC1A3, VIM
Column: Table_2.XLSX-Antibodies-Target
Caption: earlier (Gruber et al., 2022). For primary antibodies, secondary antibodies and reagents overview see **Supplementary Table S2**  Click here for additional data file

Paper: PMC10713821
